Paper: PMC12757467
Source: Rummagene, which extracts columns of genes from supplementary tables. Genes are given as human symbols even where the study used another organism, and not in the table's order.

Column: mmc1.docx-0-Input
Genes (18): FGF18, KMT5A, TECR, HDAC3, ALPL, SIK2, HYAL2, PCYT1B, LPAR1, NPC1, IBSP, ADCY5, NGF, AKR1C1, GLI1, TGFB2, DNM1, NCK1
